Paper: PMC7730056
Gene lists read by software from the paper's tables and supplementary files (Rummagene). Names were converted to human gene symbols, whatever the organism studied; row order is not kept.

Column: ijms-21-08986.nxml--Corresponding_Protein
Caption: by 40 amplification cycles of 95 °C for 10 s, optimal annealing temperature (see **Table 1**)  List of the primers used for qRT-PCR analysisCB1CB2GPR55TRPV1MAGLFAAHDAGL-αDAGL-βNAPE-PLDβ-actin
Genes (5): FAAH, GPR55, MGLL, NAPEPLD, TRPV1
